Paper: PMC3061980
Source: Rummagene, which extracts columns of genes from supplementary tables. Genes are given as human symbols even where the study used another organism, and not in the table's order.

Column: v1.xml-Table_1-Name_of_the_gene
Genes (5): MFN2, TOMM40, MFN1, OPA1, FIS1
